Paper: PMC13789838
Gene lists read by software from the paper's tables and supplementary files (Rummagene). Names were converted to human gene symbols, whatever the organism studied; row order is not kept.

Column: 41467_2026_79485_MOESM1_ESM.pdf-18-Unnamed_11
Genes (10): MT-ATP8, MT-CO1, MT-CO2, MT-ND1, MT-ND2, RPL11, RPL22, RPL5, RPS6KA1, RPS8

Column: 41467_2026_79485_MOESM1_ESM.pdf-22-SPARC
Genes (8): CFAP44, HOXA3, HOXA9, HOXB2, HOXB5, HOXB9, HOXC6, NKX6-1

Column: 41467_2026_79485_MOESM1_ESM.pdf-24-Unnamed_2
Genes (21): DCX, EGFR, ERBB4, EYA2, GAD2, GDF7, GRIK1, HES1, INA, MSX1, PAX8, PREX1, SLC17A6, SLC17A7, SLC18A1, SLC6A3, SOX2, TBXT, TH, VIM, WNT3A

Column: 41467_2026_79485_MOESM1_ESM.pdf-39-Gene
Genes (18): AXIN2, CDX2, DKK1, EN1, FGF8, FOXA2, GAPDH, HOXA3, HOXB2, HOXB4, HOXB5, HOXB9, HOXC6, HOXD4, LMX1A, NEUROG2, WNT1, WNT5A
